Paper: PMC12328303
Gene lists read by software from the paper's tables and supplementary files (Rummagene). Names were converted to human gene symbols, whatever the organism studied; row order is not kept.

Column: Table1.docx-0-gene
Genes (12): ANGPTL1, ATP1A2, C8orf88, CASQ2, DCLK1, EPHA7, FCRLA, FILIP1, KCNMA1, OGN, RELN, RGS13
